Paper: PMC8310099
Gene lists read by software from the paper's tables and supplementary files (Rummagene). Names were converted to human gene symbols, whatever the organism studied; row order is not kept.

Column: toxins-13-00496.nxml--VGSCs
Caption: will focus on the main TTX-S channels related to visceral pain (as summarized in **Table 1**)  Main tetrodotoxin-sensitive and tetrodotoxin-resistant voltage-gated sodium channels (VGSCs) related to visceral painSCN1ASCN5ASCN8ASCN9ASCN10ASCN11A
Genes (5): SCN1A SCN5A SCN8A SCN9A SCN10A
